Paper: PMC7726447
Source: Rummagene, which extracts columns of genes from supplementary tables. Genes are given as human symbols even where the study used another organism, and not in the table's order.

Column: mmc2.xlsx-DESeq2_Empty_vs_sh_up-1_Up_regulated_genes_68
Genes (68): NNMT MMP2 MEST COL1A1 EYA4 SERPINF1 TIMP3 FAT3 SIPA1L2 SMAD6 NBPF14 SMIM3 DUSP10 S100A4 EGLN3 IL18 CSF1 CYP1B1 C1QTNF6 FRZB SYTL5 IL7R PLPP4 ATXN1 TSPAN9 SLC2A3 COL16A1 ALPP LIPG DYSF PAPPA DACT1 ARRDC3 NR6A1 ZSCAN31 ARHGAP42 GPRC5C PADI1 VSIR STRA6 COL5A1 TSPAN2 EPAS1 DDIT4 ZCCHC24 CREB3L1 CNIH3 RNF122 NCAM2 KRT8 SPARC CALB2 HSPB8 CSPG4 TGFB2 TUBB2A BMF OLFML2A ARHGAP28 GALNT3 SNAI1 SCG2 KSR1 KLF5 MYPN IER5L MAFB PLAC8

Column: mmc2.xlsx-DESeq2_Empty_vs_sh_down-2_Down_regulated_genes_73
Genes (67): ARHGAP31 LAMB3 CPED1 SRGN CAMK2N1 FEZ1 FGF5 ATF6B ITGB3 CD34 FGF12 BIRC3 PRRG4 ABCA3 SYT9 KALRN FAM167A TBC1D2 MYB CCDC9B CSF3 PLCXD2 ZNF185 CD274 SMTN ANKRD13A S1PR1 SMURF2 SHANK1 MMP1 SEPTIN3 CELF2 SACK1B ARL6 XDH ROBO4 FILIP1L PRKG1 SVEP1 TMEM255B FABP4 NRXN2 SLIT2 KLF2 CXCL16 FOXP1 ARHGAP24 XYLT1 KIRREL3 RAB39B KRTAP2-3 RFX8 INSYN2B FOXQ1 H3C3 BCL2A1 IRX4 ELOVL7 PPP2R2C HOPX LPL SLC12A7 ASTN1 IL13RA2 IGFBP1 PIK3CG NIPAL4
